Paper: PMC6107654
Source: Rummagene, which extracts columns of genes from supplementary tables. Genes are given as human symbols even where the study used another organism, and not in the table's order.

Column: 41398_2018_223_MOESM2_ESM.xlsx-example_calculation_of_SSGE-rtPCR_Data; 41398_2018_223_MOESM2_ESM.xlsx-example_calculation_of_SSGE-Expresssion_ratios; 41398_2018_223_MOESM2_ESM.xlsx-example_calculation_of_SSGE-Unnamed_24
Caption: Related Manuscript File
Genes (38): BBS9 C12orf57 C2 C3 C4A C5 C6 C7 C9 CD82 CKLF FAU HTR1E MIEN1 NUCLEOLIN PLAC8 POLR3F POLR3G POLR3H PSMD1 RPS13 RPS15 RPS16 RPS17 RPS18 RPS19 RPS20 RPS21 RPS23 RPS24 RPS25 RPS26 RPS27 RPS28 RPS29 RPS5 SUPT20H TBL1XR1
